Gene lists read by software from the paper's tables and supplementary files (Rummagene). Names were converted to human gene symbols, whatever the organism studied; row order is not kept.

Genes (1812): A1BG, ABCA9, ABCB8, ABCC10, ABCC5, ABCC6, ABCD3, ABHD12B, ACAP3, ACAT1, ACAT2, ACKR3, ACKR5, ACOT8, ACOX2, ACP7, ACSF2, ACSL6, ACTA2, ACTBL2, ACVR1C, ADA, ADAM11, ADAM15, ADAM19, ADAMTS9, ADAMTSL1, ADAMTSL2, ADAMTSL5, ADAT2, ADCY4, ADD1, ADGRA2, ADGRG1, ADGRL2, ADH1C, ADIPOR1, ADIRF, ADK, ADM, ADNP, ADRA2C, ADSS1, AEBP1, AFF1, AFF4, AFMID, AGBL1, AGMO, AGO1, AGR2, AGXT, AHNAK, AHSA1, AIF1, AKAP12, AKR1B10, AKR1C1, AKT2, AKT3, ALDH1B1, ALDH1L1, ALDH3B1, ALDH4A1, ALDH7A1, ALDOB, ALDOC, ALG13, ALOX5, ALOX5AP, ALPK1, ALS2, AMBP, AMH, AMIGO1, AMMECR1, AMOT, AMOTL2, AMY1B, ANGPTL4, ANKRD11, ANKRD35, ANKRD36C, ANKRD37, ANO7, ANO9, ANP32E, ANPEP, ANXA1, ANXA2, ANXA6, ANXA8, ANXA8L1, AP1B1, AP1M1, APLN, APOA1, APOA2, APOBEC1, APOBEC3G, APOC1, APOC2, APOL2, AQP12A, AQP3, AQP7, ARAF, ARFIP2, ARG2, ARHGAP11A, ARHGAP33, ARHGAP4, ARHGEF15, ARHGEF17, ARIH1, ARL17B, ARL3, ARMC5, ARRDC2, ASB3, ASF1B, ASGR1, ASGR2, ASPNAT, ASS1, ATAT1, ATF7IP, ATOSA, ATP10A, ATP10B, ATP2B4, ATP5F1E, ATP5MGL, ATP5MJ, ATP6V0E1, ATP8A1, ATP9A, ATRX, AUTS2, AVPI1, B2M, B3GALT2, B4GAT1, BACH2, BAD, BAG3, BAHCC1, BAIAP2, BANF1, BASP1, BAZ2B, BCAR1, BCAS3, BCL11B, BCL2, BCL2L11, BCL2L15, BCL6, BCL9, BCO1, BCR, BDKRB1, BDKRB2, BHLHE22, BHLHE23, BIRC5, BLNK, BLOC1S1, BLVRA, BMAL2, BMF, BMP1, BMP7, BMPER, BNC2, BNIP1, BNIP3, BNIP5, BOLA3, BORA, BORCS6, BRCA2, BRD3, BRIP1, BST2, BTBD16, BTBD7, BTBD9, BTK, BTN3A1, BTNL8, C10orf67, C11orf71, C12orf57, C17orf78, C1GALT1C1L, C1QB, C1R, C1orf105, C1orf116, C20orf141, C20orf144, C20orf204, C21orf58, C22orf15, C3, C3orf52, C4B, C5orf58, CA13, CA6, CA8, CA9, CACNA1A, CACNA1H, CACNA2D1, CADPS, CALCOCO1, CALD1, CALY, CAMK1, CAMK1D, CAPN13, CAPN2, CAPN3, CARD10, CARD14, CARD6, CASK, CASZ1, CAVIN1, CBLN1, CBX3, CBX5, CCDC18, CCDC181, CCDC34, CCDC57, CCDC66, CCDC71, CCDC74B, CCDC78, CCDC80, CCDC88C, CCDC9, CCL24, CCN4, CCN5, CCNA2, CCNB1, CCNB1IP1, CCNB2, CCNE2, CCNYL1, CCR1, CCT6B, CD248, CD320, CD36, CD3E, CD5, CD59, CD74, CD86, CD8B, CD8B2, CDC25C, CDC7, CDCA4, CDCA5, CDCA7L, CDCA8, CDH11, CDH2, CDH22, CDH24, CDH3, CDHR3, CDIPT, CDK1, CDK13, CDKN2C, CDKN3, CDT1, CEACAM20, CEACAM5, CEACAM6, CEACAM7, CEBPD, CELF2, CEMIP, CENPE, CENPH, CENPK, CENPM, CENPN, CENPP, CENPU, CES1, CFAP70, CFB, CFD, CFP, CFTR, CHAT, CHD3, CHD4, CHD6, CHD8, CHEK1, CHGA, CHPF, CHRM2, CHRM3, CHRNA4, CHRNB3, CHST2, CHST4, CHST5, CIB4, CIMAP1B, CIRBP, CISD3, CITED1, CKAP2, CKAP2L, CKB, CKLF, CKMT2, CLDN2, CLEC11A, CLIC5, CLMN, CLPB, CLSTN2, CLTB, CMTM3, CMTM7, CNNM4, CNOT12, CNOT6, COL14A1, COL16A1, COL17A1, COL1A1, COL1A2, COL27A1, COL2A1, COL5A1, COL6A2, COL8A1, COLGALT1, COMMD6, COMP, COMTD1, COPZ2, COTL1, COXFA4L2, COXFA4L3, CPA2, CPB1, CPEB1, CPEB4, CPN1, CPQ, CPS1, CPT1B, CRACR2B, CREBBP, CRIPTO, CRTC1, CRYAB, CSAG3, CSF1, CSK, CSKMT, CSRNP3, CSRP2, CST1, CST2, CSTPP1, CTDSP2, CTHRC1, CTNNA2, CTNNAL1, CTSA, CTSC, CTSZ, CTTNBP2NL, CUX1, CXCL1, CXCL12, CXCL16, CXCL2, CXCR4, CYB5R2, CYB5R5, CYBA, CYP17A1, CYP2C9, CYP2D6, CYP3A7, CYP4F2, CYP4F3, CYP51A1, CYTH3, CYTH4, DAB2, DACT3, DAZAP2, DBF4, DBN1, DCLK1, DCN, DCUN1D2, DCX, DCXR, DDB2, DDIAS, DDIT3, DDIT4, DDX60, DEF8, DEFB104B, DENND2A, DENND5B, DEPDC1, DEPP1, DESI2, DGAT1, DHCR24, DHCR7, DHFR, DHRS13, DHRS2, DHX38, DIAPH1, DIAPH3, DIPK1A, DISP1, DKK1, DKK4, DLGAP5, DLX5, DMBT1, DMKN, DMTF1, DNAH11, DNAH2, DNAJA1, DNAJC17, DNASE1, DNMT3A, DOCK1, DOCK9, DOK7, DONSON, DOT1L, DPH5, DPYSL3, DRC12, DSCC1, DSN1, DST, DUSP6, DUT, DVL3, DYNC1H1, DYNC1LI2, DYNC2H1, DYNC2I2, E2F1, E2F7, EBF1, ECE1, ECHDC2, ECRG4, EDARADD, EDC4, EDN1, EEF1A2, EEIG1, EFEMP2, EGR1, EHBP1L1, EIF3A, EIF4EBP1, EIF4G3, ELFN1, ELN, ELOVL5, ELOVL6, EMC9, EME1, EMILIN1, EMP3, EMX2, EN2, ENG, ENO2, ENOX1, ENPP2, EOLA1, EPB41L1, EPCIP, EPG5, EPHA10, EPHA4, EPHB3, EPHB4, ERBB2, ERICH2, ERN2, ERO1A, ETF1, ETHE1, ETNK1, ETV1, ETV4, EVL, EVX1, EXOC3L2, EXOC3L4, EXT1, F7, FABP5, FADS1, FADS2, FAM107B, FAM111B, FAM135A, FAM149A, FAM162A, FAM167A, FAM177B, FAM216A, FAM222B, FAM234A, FAM234B, FAM237A, FANCA, FANCB, FAP, FARP2, FAT2, FBLL1, FBLN1, FBLN7, FBXO2, FBXO24, FBXO36, FBXW12, FCER1G, FEN1, FERMT3, FES, FGD4, FGD6, FGFBP1, FGFR1, FGFR3, FHL1, FHOD1, FIGNL2, FILIP1L, FJX1, FKBP5, FKBP8, FLCN, FLNA, FLYWCH2, FMNL2, FNDC10, FNDC5, FOXB1, FOXD4, FOXI2, FOXM1, FOXO3, FOXO4, FOXP1, FRMD4A, FRMD5, FSD1, FUOM, FXYD1, FZD1, FZD10, FZD2, FZD7, GABBR1, GABRB1, GABRE, GABRG2, GAL, GALNT14, GASK1B, GATA3, GBP2, GBX2, GCAT, GDF5, GDPD5, GEMIN7, GGN, GHDC, GINS1, GINS2, GIT2, GJA1, GJB4, GJC2, GK, GLIPR2, GLIS2, GLYATL1, GNAI2, GNG4, GNPNAT1, GNS, GOLGA8A, GOLGA8R, GPAT2, GPAT3, GPC1, GPC6, GPCPD1, GPER1, GPHB5, GPM6B, GPR137B, GPR15LG, GPR179, GPR180, GPR19, GPR65, GPR68, GPR88, GPSM1, GRB10, GRIK3, GRINA, GRK5, GRN, GSN, GSTM1, GSTM3, GULP1, GZMH, H1-4, H2AC1, H2AC13, H2AC16, H2AC17, H2AC4, H2AC6, H2AX, H3C10, H3C11, H3C12, H3C15, H3C2, H3C7, H4C1, H4C11, H4C16, H4C3, H4C4, H4C6, HAMP, HAPLN1, HBD, HCK, HECTD3, HELZ2, HERC2, HES2, HES6, HEXIM1, HIC1, HIF3A, HIGD2A, HINT2, HIP1, HIP1R, HIPK1, HIPK2, HIVEP1, HJURP, HK2, HK3, HLA-DMA, HLA-DPB1, HLA-DQA1, HLA-DQB1, HLA-DRB1, HLA-DRB4, HLA-DRB5, HLA-F, HMBOX1, HMG20B, HMGA2, HMGB2, HMGCS1, HMGCS2, HMHB1, HMMR, HMOX1, HMX1, HNRNPA2B1, HNRNPH3, HOMER3, HOPX, HOXA10, HOXA2, HOXA7, HOXB2, HOXB3, HOXB4, HOXB6, HOXB7, HOXB9, HOXC4, HOXC6, HOXC8, HOXC9, HRCT1, HS1BP3, HS3ST4, HS6ST2, HSD17B7, HSPA13, HSPA1B, HSPG2, HSPH1, HTATIP2, HTRA1, HTRA3, HUWE1, HYAL3, HYKK, ICAM3, ICMT, IDH3B, IDI1, IER5, IER5L, IFI44, IFI6, IFIT1, IFIT2, IFIT3, IFNGR1, IGF2BP2, IGFBP2, IGFBP6, IGFLR1, IGSF23, IKZF2, IL11RA, IL16, IL17D, IL17RA, IL1RAP, IL20RA, IL23A, IL33, IL4I1, INHBA, INPP4B, INPP5F, INSIG1, INSIG2, INSL3, IPO5, IQSEC2, IRAK2, IRF1, IRF2BP2, IRS1, IRX1, ISOC2, ITGA11, ITGA9, ITGB8, ITGBL1, ITIH3, ITLN2, ITM2A, ITPKB, ITPRIP, ITSN1, ITSN2, IZUMO2, JADE2, JAK3, JAM2, JAML, KANK4, KATNB1, KAZALD1, KCNC2, KCND3, KCNJ13, KCNJ8, KCNK10, KCNK5, KCNMB4, KCNQ2, KCNV1, KCTD1, KCTD12, KCTD14, KCTD16, KDM3A, KDM5B, KGD4, KIAA0232, KIAA1217, KIAA1549, KIDINS220, KIF11, KIF13B, KIF14, KIF18A, KIF1A, KIF26B, KIF2C, KIFC1, KIFC2, KIRREL1, KITLG, KLF9, KLHL29, KLK6, KLK8, KLKB1, KMT2E, KNL1, KREMEN2, KRT40, KRT79, KRTAP1-3, KRTAP1-4, KRTAP12-2, KRTAP19-2, KRTAP19-8, KRTAP20-1, KRTAP3-1, KRTAP3-3, KRTAP4-1, KRTAP9-1, KYAT1, L1TD1, L2HGDH, LAMA3, LAMB1, LAMC2, LAT, LAT2, LBH, LCE1E, LCK, LCN2, LDB1, LDHB, LDHD, LDLR, LGALS1, LGALS2, LGALS9, LGALS9C, LGR5, LHFPL5, LHX3, LINGO4, LIPT2, LIX1L, LMNB2, LMO2, LOC100996701, LOXL1, LOXL3, LPAR6, LRATD1, LRCH3, LRFN4, LRMDA, LRP1, LRP10, LRP3, LRP8, LRRC2, LRRD1, LRRN1, LRTOMT, LSM3, LSMEM1, LSS, LTB, LTB4R, LTBP4, LYNX1-SLURP2, LYPD6, LYRM4, MAB21L2, MAB21L4, MACF1, MACROD1, MADD, MAFA, MAFB, MAGED2, MAGT1, MALRD1, MAN1C1, MAP1S, MAP3K1, MAP9, MAPDA, MAPK8IP2, MAPKBP1, MARCKS, MARF1, MAST1, MAST3, MAT2A, MBTD1, MCM10, MCOLN1, MECP2, MED12, MED13L, MED23, MED25, MEDAG, MEF2A, MEF2D, MEIS1, MELK, MESP2, MET, METRN, METTL15, MEX3B, MEX3C, MFAP3L, MFAP5, MFSD2A, MGAT3, MICAL1, MIMS1, MIS18A, MISP3, MIX23, MLLT1, MLN, MMAA, MMP24, MND1, MNS1, MOCS3, MON1B, MORN3, MPP3, MPPED2, MPZL2, MPZL3, MREG, MROH1, MROH6, MROH7, MRPL11, MRPL23, MRPL48, MRPL52, MRPS12, MRTFB, MSLN, MSMO1, MSMP, MSR1, MTCL3, MTF1, MTFP1, MTFR1, MTFR2, MTHFD1L, MTHFD2, MTTP, MUC1, MUC17, MUC20, MUC3A, MUCL1, MVD, MVP, MX1, MX2, MXD3, MXI1, MXRA5, MXRA7, MYADML2, MYBL2, MYBPHL, MYEF2, MYH9, MYL9, MYLIP, MYMK, MYNN, MYO19, MYO1F, MYO5A, MYOF, MZT1, NAA60, NAA80, NAB2, NABP1, NAGK, NANOS3, NAV1, NBEA, NBEAL2, NBPF9, NBR1, NCAM1, NCAPD3, NCAPG2, NCAPH2, NCF4, NCKAP1L, NCOA3, NCOA7, NCOR1, NCR3LG1, NDEL1, NDST2, NDST4, NDUFS8, NEB, NECTIN1, NECTIN2, NEDD4L, NEDD9, NEK1, NEK2, NEK6, NEO1, NET1, NEURL3, NFAM1, NFIX, NFKB2, NFKBIA, NFYA, NHERF4, NHLH2, NID1, NINJ2, NINL, NIPBL, NIPSNAP3B, NISCH, NKAPD1, NLE1, NLRC5, NMT2, NNMT, NODAL, NOL3, NOL6, NOS2, NOTCH1, NOTUM, NOVA1, NPB, NPHP1, NPIPB11, NPIPB3, NPL, NPTX2, NR1H4, NR2F2, NR3C1, NR4A2, NR4A3, NREP, NRN1, NRROS, NRTN, NT5C3A, NT5DC4, NTRK3, NTS, NUAK1, NUAK2, NUDT1, NUDT15, NUDT8, NUF2, NUP214, NUPR1, NXF3, NXPH4, NXT2, OAS2, OGA, OGDH, OIP5, OLFM1, OLFML2A, OLFML2B, OMP, ONECUT2, OPHN1, OPRD1, OR1E1, OR2A7, OR2M7, OR51F1, OR5L2, OSBP2, OSBPL1A, OTOP2, OTUD1, OTULINL, OXCT1, P2RY6, P4HA1, PACSIN1, PACSIN3, PADI1, PAF1, PAFAH1B1, PALD1, PALLD, PAM, PAPSS2, PARP14, PARP6, PARP9, PARPBP, PAX3, PBK, PBXIP1, PCDHB10, PCDHB9, PCDHGA8, PCGF5, PCK1, PCNX1, PCOLCE, PCP4L1, PCSK1, PCSK9, PDE2A, PDE4A, PDE7A, PDGFA, PDGFRA, PDK1, PDK4, PDLIM7, PDS5A, PDZK1, PDZK1IP1, PEG10, PEG3, PELI2, PENK, PFKFB3, PFKFB4, PGAM2, PGGHG, PGM5, PGS1, PHACTR2, PHF8, PHOSPHO1, PIANP, PID1, PIF1, PIGQ, PIGR, PIH1D2, PIK3R1, PILRA, PIMREG, PINK1, PKD2, PKDCC, PKIB, PKMYT1, PKN1, PLA2G4C, PLAAT2, PLAAT3, PLAAT4, PLAAT5, PLAC8, PLAG1, PLCB4, PLD3, PLD4, PLEKHA6, PLEKHB1, PLEKHO1, PLEKHS1, PLIN2, PLK1, PLOD2, PLPPR1, PLSCR1, PLSCR4, PLTP, PLXNA1, PLXNB2, PMP22, PNMT, PNPLA3, PNPLA5, POC1A, PODXL, POFUT1, POFUT4, POGLUT3, POLD3, POLE4, POLM, POLQ, POLR2H, POLR3G, POMZP3, PON3, POTEF, POU2AF2, POU5F1, PPA2, PPARGC1B, PPDPF, PPIH, PPM1M, PPM1N, PPP1R16B, PPP1R36, PPP1R3G, PPP2R2B, PPP3R1, PPP6R1, PRADC1, PRAMEF12, PRAMEF5, PRB3, PRDM1, PRDM16, PRDM2, PRICKLE1, PRIM1, PRKACB, PRKD2, PROM2, PRPF40A, PRPF40B, PRPH, PRR11, PRR20B, PRR36, PRRC2B, PRRC2C, PRRG4, PRRT2, PRSS1, PRSS36, PRSS56, PRSS8, PRTFDC1, PSAP, PSCA, PSEN2, PSIP1, PSRC1, PTBP2, PTH1R, PTPMT1, PTPRF, PTPRK, PTRHD1, PTTG1, PTTG2, PURB, PWWP3A, PXDN, PXMP2, QKI, QPCT, QTMAN, RAC2, RAC3, RAD1, RAD51C, RAD51D, RAD54L, RAI1, RAI14, RALBP1, RAP1GAP, RAP1GAP2, RAPGEF2, RAPGEFL1, RASA1, RASAL2, RASGRP2, RASL11A, RAVER1, RBCK1, RBL1, RBMS1, RCAN2, RCN3, RDM1, REEP6, REG1B, REG3A, REG3G, REG4, RELB, RELT, REPS2, REXO5, RFX3, RGL1, RGMA, RGS19, RGS2, RHOJ, RIMKLA, RIPPLY3, RLN1, RLN2, RNASE2, RNASEL, RNF113B, RNF130, RNF20, RNF207, RNF213, RNF224, RNF32, RNF44, ROM1, ROPN1L, RORB, RPA4, RPAIN, RPL23, RPL23A, RPL27A, RPL29, RPN1, RPS14, RPS29, RPSA2, RRM1, RRM2, RSPH14, RTKN2, RTN2, RTN4R, RTP4, RXRG, S100A1, S100A2, S100A4, S1PR2, SAAL1, SACK1D, SALL2, SAMD13, SAMD14, SARM1, SASS6, SBSPON, SC5D, SCAMP2, SCARF2, SCD, SCD5, SCGB3A1, SCN7A, SCT, SCX, SDC3, SDF2, SDHAF4, SEBOX, SEC23B, SECTM1, SELENOP, SEMA4C, SEMA5A, SEMA6A, SEMA7A, SERP2, SERPINB8, SERPINE2, SERPING1, SERPINI1, SESN1, SESTD1, SETD1B, SEZ6L2, SF3A1, SFXN5, SGCE, SGK1, SGO1, SGO2, SGPP1, SH2D6, SH3PXD2A, SHD, SHISA5, SHMT2, SHQ1, SIT1, SKA1, SKA2, SKAP1, SKP2, SLC12A7, SLC13A3, SLC15A3, SLC16A10, SLC16A11, SLC16A2, SLC16A4, SLC17A4, SLC1A1, SLC22A11, SLC24A3, SLC25A19, SLC25A4, SLC25A53, SLC26A11, SLC26A3, SLC26A5, SLC26A7, SLC27A5, SLC2A14, SLC2A3, SLC2A8, SLC30A10, SLC30A2, SLC31A1, SLC35A3, SLC35F2, SLC36A1, SLC3A1, SLC40A1, SLC43A1, SLC44A2, SLC44A4, SLC49A4, SLC5A3, SLC68A1, SLC6A19, SLC6A6, SLC6A9, SLC7A11, SLC7A2, SLF2, SLIT3, SLMAP, SMARCA1, SMARCA4, SMC2, SMCR8, SMDT1, SMIM3, SMIM30, SMO, SMOC1, SMYD3, SNCB, SNED1, SNORC, SNRNP25, SNX24, SOAT2, SOCS1, SORBS1, SORBS3, SOX13, SOX4, SOX6, SP140, SP8, SPA17, SPACA4, SPAG4, SPATA21, SPC24, SPC25, SPDYE2, SPECC1, SPEG, SPEN, SPG7, SPHK1, SPINK4, SPRED1, SPRR1A, SPRY1, SPSB4, SPTAN1, SPTB, SPTLC1, SQLE, SREBF2, SRGAP2, SRI, SRRM2, SRSF6, SSH2, SSTR2, STAB1, STAG3, STARD4, STAT2, STAT3, STEAP2, STOX2, STRA6, STRC, STXBP1, SUFU, SULF1, SULF2, SULT1E1, SUPT20HL1, SUSD6, SVIL, SVIP, SYNGR1, SYNJ2, SYNPO, SYT17, SYT8, TACC2, TAF1, TAF4, TAGLN, TANC2, TANGO6, TAPBP, TAS1R3, TATDN3, TBC1D31, TBC1D9, TBCK, TBX10, TBX15, TBX3, TBXA2R, TCEA1, TCF15, TCF19, TCF4, TCF7L1, TCN2, TEDC2, TENT5A, TFEB, TGFB1, TGM2, TH, THBS2, THBS3, THRA, THSD7A, THY1, TIAM1, TIE1, TIFAB, TIMM10, TIMM13, TIMP1, TIMP2, TIMP4, TINAG, TIPIN, TIRAP, TKFC, TLE1, TLN1, TLN2, TM4SF1, TM6SF1, TMC6, TMED7-TICAM2, TMEM135, TMEM14A, TMEM150A, TMEM151B, TMEM154, TMEM17, TMEM170B, TMEM171, TMEM178A, TMEM178B, TMEM184B, TMEM200A, TMEM212, TMEM229B, TMEM234, TMEM253, TMEM37, TMEM38B, TMEM52, TMEM61, TMEM89, TMEM97, TMPRSS7, TMT1A, TNF, TNFAIP1, TNFAIP3, TNFAIP8, TNFRSF1B, TNFRSF25, TNFRSF6B, TNFSF10, TNFSF13, TNNI2, TNRC6A, TNRC6C, TNS2, TONSL, TOR2A, TP53INP2, TPBGL, TPD52L1, TPK1, TPM2, TPP1, TRABD2B, TRAF5, TRAM1, TRAPPC10, TRERF1, TREX1, TRIB1, TRIB3, TRIM15, TRIM24, TRIM36, TRIM38, TRIM44, TRIM56, TRIO, TRIP13, TRIQK, TROAP, TRPC6, TRPS1, TSHZ3, TSNARE1, TSPAN1, TSPAN17, TSPAN18, TSPYL5, TTBK2, TTC16, TTC7B, TTK, TTPA, TUBA4A, TUBB2A, TUBGCP3, TUSC1, TUSC3, TUT4, TWIST1, TXNDC17, TXNIP, TYK2, TYMS, TYROBP, TYW3, UBA1, UBAP2L, UBB, UBD, UBE2C, UBE2S, UBE2T, UBE2W, UBXN11, UCN, UCP2, UFSP1, UGGT1, UGT1A6, UGT1A8, UGT2B15, UHRF1, ULBP1, ULK2, UNC5B, UNC5CL, UNC93A, UQCC3, USP19, USP32, USP38, USP54, USP9X, VASN, VAV3, VAX2, VCAN, VGLL3, VIM, VLDLR, VNN1, VPS13B, VPS18, VPS39, VPS51, VRK1, VSX1, VWA5B1, VWCE, WASHC2C, WDFY3, WDR54, WDR76, WDR91, WFDC10A, WNK1, WWP2, WWTR1, XAF1, XK, XRCC3, YAF2, YBX2, YEATS4, YJEFN3, YPEL3, YPEL4, YWHAE, YY2, ZBP1, ZC3H12C, ZCCHC24, ZCCHC7, ZDHHC11, ZDHHC11B, ZDHHC14, ZDHHC18, ZDHHC20, ZDHHC24, ZDHHC8, ZEB1, ZEB2, ZER1, ZFAND2A, ZFAND5, ZFHX2, ZFP36L1, ZFR, ZFTRAF1, ZG16, ZIC4, ZIM2, ZMIZ1, ZMIZ2, ZMYND15, ZNF16, ZNF205, ZNF208, ZNF217, ZNF280D, ZNF281, ZNF329, ZNF337, ZNF367, ZNF397, ZNF460, ZNF462, ZNF479, ZNF497, ZNF512B, ZNF521, ZNF532, ZNF556, ZNF608, ZNF674, ZNF676, ZNF737, ZNF816-ZNF321P, ZNF880, ZNFX1, ZP4, ZSCAN29, ZSWIM6, ZSWIM8, ZWINT
Column: 13073_2021_926_MOESM3_ESM.xlsx-BoC209-Unnamed_18

Genes (1241): A1BG, ABCA1, ABCC3, ABCC8, ABHD12B, ABHD14A, ABTB2, ABTB3, ACAT1, ACE, ACKR3, ACKR5, ACOT9, ACSL1, ADA, ADAMTSL2, ADCY1, ADGRB2, ADGRD1, ADGRE5, ADGRG4, ADH1C, ADH4, ADORA2B, ADRA2C, AFF1, AGFG2, AGMO, AGXT, AHR, AIF1L, AK1, AK4, AKAP1, AKAP12, AKR1C1, AKR1C4, ALDH1A1, ALDOC, ALOX5, ALPK1, AMER3, AMN1, AMOT, ANGPT1, ANKLE2, ANKRD22, ANKRD29, ANKRD30BL, ANKRD37, ANKRD44, ANKRD65, ANLN, ANO3, ANXA1, ANXA2R, ANXA3, AOAH, AP1S3, APCDD1, APOA2, APOBEC1, APOBEC3B, APOBR, APOH, APOLD1, AQP12A, AREG, ARHGEF26, ARHGEF3, ARHGEF4, ARHGEF9, ARID5A, ASGR2, ASIC1, ASIC2, ASPM, ATAD2, ATF3, ATL3, ATP10A, ATP6V1G2, AUNIP, AURKA, AURKB, B3GALT2, B3GLCT, BACE1, BAMBI, BCL11B, BCL2L11, BEST3, BEX5, BFSP1, BICC1, BLM, BMAL2, BMI1, BMP3, BMP4, BMP7, BMP8B, BNIP5, BRCA1, BTBD16, BTBD17, BTG3, BTN3A1, BUB1, BUB1B, C10orf67, C16orf54, C17orf78, C1GALT1C1L, C20orf204, C22orf42, C2orf81, C3orf18, C3orf70, CA11, CA8, CAB39L, CACHD1, CACNA1C, CACNA1H, CACNB2, CAD, CADM1, CALD1, CAMK2B, CAPN12, CAPN3, CAPN8, CAPS, CBLN1, CBR1, CBX6, CBX7, CCDC150, CCDC18, CCDC181, CCDC183, CCDC28B, CCDC66, CCDC7, CCDC88C, CCL20, CCL25, CCN1, CCN3, CCNA2, CCNB1, CCNB2, CCNE1, CCNF, CCR1, CCRL2, CCSER1, CD14, CD24, CD5, CD86, CDA, CDC20, CDC25A, CDC42EP1, CDC42EP2, CDC45, CDCA2, CDCA3, CDCA5, CDCA8, CDH3, CDK1, CDK2, CDKN2A, CDKN3, CDR2, CDT1, CEACAM3, CEACAM6, CEACAM7, CEBPA, CELA3A, CELF3, CEMIP, CENPA, CENPE, CENPF, CENPN, CENPO, CENPP, CENPU, CEP250, CEP44, CEP55, CEP78, CERK, CERS6, CES1, CFAP70, CGRRF1, CHAC1, CHADL, CHAF1A, CHAF1B, CHEK1, CHEK2, CHKA, CHRFAM7A, CHRNA5, CHRNA7, CHST12, CHST5, CHST6, CHSY1, CIB2, CIB4, CIBAR1, CIMIP1, CISH, CIT, CKAP2L, CKMT2, CLCA1, CLCN5, CLDN2, CLIC4, CLMN, CLSPN, CLTRN, CNN2, CNPY1, CNPY4, CNTNAP2, CNTNAP3B, COL17A1, COL21A1, COL2A1, COMP, COQ10A, COTL1, CPB1, CPLX2, CPN1, CPNE5, CRAT, CRLF1, CRYBA2, CRYBG2, CRYM, CSRNP3, CST1, CST2, CTDSPL, CTNNA2, CTNNAL1, CTPS1, CTSH, CTSK, CTTNBP2, CUEDC1, CXCL1, CXCL16, CXCL2, CXCL8, CXorf65, CYP17A1, CYP26A1, CYP2J2, CYP2S1, CYP3A7, CYP4F2, CYP4F3, CYS1, DAB2, DACT1, DACT2, DAPL1, DBNL, DBP, DCHS1, DCLK1, DCLRE1B, DDIAS, DDIT3, DDIT4, DDO, DEFA5, DEFB104B, DEGS2, DENND2A, DHFR, DHX33, DIAPH3, DKK1, DKK4, DLC1, DLGAP5, DMAC1, DMKN, DMRTC1, DNA2, DNAAF11, DNAH12, DNMT1, DNPH1, DOCK4, DOCK8, DOK7, DONSON, DPF3, DPP4, DPY19L1, DRC12, DRD2, DSCC1, DST, DTL, DUSP10, DUSP26, DYNLRB2, DYRK3, E2F2, E2F7, ECI2, ECRG4, ECT2, EDA, EDARADD, EDN2, EEF1A2, EEPD1, EFL1, EFNB3, EGFR, EGLN3, EHD4, EID1, ELL2, ELOVL2, ELOVL5, ELOVL7, EMB, ENDOD1, ENO1, ENPEP, ENPP1, ENPP2, ENPP3, ENTPD8, EPAS1, EPB41L2, EPCIP, EPHA10, EPHA2, EPHB4, EPHX1, EPHX4, ERCC6L, EREG, ERLN, ERMP1, ERO1A, ESCO2, ESPL1, ETNK2, ETV4, EVL, EXO1, EYS, EZR, F2RL1, F3, FABP1, FABP2, FADS2, FAM135A, FAM13A, FAM169A, FAM174B, FAM177B, FAM181B, FAM20C, FAM227B, FAM228B, FAM234A, FAM234B, FAM47E, FANCD2, FANCI, FAT1, FBRSL1, FBXO2, FBXO8, FCHO1, FCRLB, FEN1, FEV, FGB, FGD3, FGD6, FGF13, FGF9, FGFBP3, FGFR1, FHL2, FJX1, FKBP1B, FLYWCH2, FMO1, FMO4, FMO5, FNBP1, FNDC10, FNDC11, FOSL1, FOSL2, FOXD2, FOXM1, FOXO3, FREM2, FRMD5, FSD1L, FSTL3, FTO, GABARAPL2, GAL3ST1, GALE, GALNT5, GAPDH, GAS2L3, GASK1B, GBP2, GCA, GCG, GCK, GDA, GDAP1, GDF15, GFOD2, GFRA3, GHRL, GIMAP2, GINS3, GINS4, GJB3, GJB4, GJC3, GLB1L, GLUL, GNAI1, GNAO1, GOLGA7B, GP1BB, GPAT2, GPER1, GPR155, GPR15LG, GPR179, GPR19, GPR68, GPRC5A, GPT2, GPX3, GRAMD1C, GRIN2D, GRPR, GTSE1, H1-5, H3-3B, HASPIN, HCFC2, HEATR1, HELLS, HEPH, HERC2, HES5, HES6, HGD, HHLA2, HIF3A, HIP1, HK1, HK2, HKDC1, HLF, HMBOX1, HMGA1, HMGA2, HMGB3, HMGCS2, HMGN3, HMOX1, HMX1, HOMER3, HOPX, HOXA7, HOXB13, HOXB2, HOXB4, HOXD13, HOXD3, HPGD, HS3ST4, HS6ST2, HSP90AB1, HSPA12A, HSPB1, HSPD1, IARS1, ICAM1, ICAM2, IER3, IFITM1, IGF1R, IGF2BP2, IGF2BP3, IGFBP2, IGFBP3, IGFBPL1, IGSF9, IL1RAP, IL20RA, IL2RG, IL33, IL4I1, ING3, INPP5F, IPO7, IQGAP3, IRAK2, IRF8, ISM2, ISY1-RAB43, ITM2B, ITPKA, ITPR2, ITPR3, ITPRIP, JAG2, JAKMIP2, JAML, JAZF1, JPT1, KANK2, KAT2B, KCNH2, KCNH6, KCNJ12, KCNJ16, KCNJ8, KCNK3, KCNN4, KCNV1, KCTD12, KCTD16, KCTD6, KDM1B, KHSRP, KIAA1671, KIDINS220, KIF14, KIF15, KIF20A, KIF23, KIF2C, KIF4A, KIRREL1, KL, KLF12, KLHL34, KLK3, KLK6, KLK8, KLRC1, KLRC3, KLRC4, KNL1, KPNA2, KPNA7, KREMEN2, KRT14, KRT17, KRT40, KRT79, KRT80, KRT81, KRTAP20-1, KRTAP3-1, LAD1, LAMA3, LAMA5, LAMC2, LAMP3, LARP6, LAT2, LCN15, LDHA, LDHD, LDLRAD4, LDLRAP1, LEFTY1, LGALS7, LHFPL2, LHFPL6, LHFPL7, LIF, LIME1, LIN7A, LIPA, LIPH, LOC112694756, LOC728392, LOC728743, LONRF3, LRATD1, LRG1, LRMDA, LRP12, LRP8, LRPPRC, LRRC2, LRRC24, LRRC66, LRRN3, LY6E, LY6H, LYAR, LYPD1, LYRM9, MAB21L4, MAD2L1, MAFF, MAGED4B, MALL, MAMLD1, MANEAL, MAOA, MAP1LC3A, MAP3K6, MAPK11, MARCHF4, MAST2, MB, MBOAT2, MCF2L, MCM2, MCM4, MDFI, MDP1, MEDAG, MELK, MELTF, MEP1B, METRN, METTL1, MFNG, MFSD2A, MGP, MGST1, MICA, MICB, MKI67, MLLT11, MME, MMP14, MMS22L, MND1, MNMIP1, MOB3B, MORC4, MORN3, MORN4, MPP2, MPPED2, MRAP2, MS4A10, MS4A8, MSH6, MSTO1, MT-ND2, MT-ND4, MT-ND5, MT-ND6, MT1G, MT1M, MTCL1, MTFR2, MTHFD1L, MTHFD2, MTURN, MUC17, MUC3A, MUCL1, MVB12B, MXD1, MXD4, MYBL2, MYBPC2, MYC, MYEF2, MYH2, MYH7B, MYH9, MYO1B, MYOF, MYT1, NABP1, NAT16, NBEA, NCAPD2, NCAPG, NCAPG2, NCMAP, NCS1, NDC80, NDRG1, NDRG2, NDST3, NDST4, NDUFA5, NEBL, NEDD9, NEK2, NELL2, NES, NEURL1, NEUROD1, NEUROD2, NEUROG2, NFASC, NFE2, NFYA, NHLRC4, NHS, NKD1, NKX2-2, NLRC5, NME3, NOD2, NOP14, NOS3, NOTUM, NOX1, NPDC1, NPM2, NPNT, NPTX2, NPY4R, NR1D2, NR1H4, NR3C2, NRARP, NRP1, NSD2, NT5DC2, NT5E, NTF3, NTNG2, NUF2, NUP210, NUPR1, NUPR2, NUTM2F, NXF2, NXPH3, OAT, OBP2A, OBP2B, OBSL1, ODAM, ODC1, ORC1, OSBPL1A, OSBPL6, OSBPL8, OSCAR, P2RY1, P2RY6, P4HA1, PACRG, PACSIN1, PACSIN3, PADI1, PAG1, PAH, PAIP2B, PAK6, PALD1, PBK, PBX3, PBX4, PCDH20, PCDH7, PCDHB16, PCLAF, PCLO, PCOLCE2, PCSK1, PCSK1N, PDE4D, PDE4DIP, PDE5A, PDE8B, PDGFC, PDK1, PDZK1IP1, PDZRN3, PECR, PEG10, PELI3, PFKFB3, PFN2, PGAP4, PGD, PGM1, PGM3, PGM5, PHACTR2, PHF19, PHF21A, PHGDH, PIEZO1, PIGZ, PIRT, PITPNM2, PKIB, PKMYT1, PKP3, PLA2G10, PLA2G1B, PLAC8, PLAG1, PLAGL1, PLAU, PLAUR, PLBD1, PLCB4, PLCE1, PLCG2, PLEK2, PLEKHB1, PLEKHG1, PLEKHG2, PLEKHO2, PLIN2, PLK1, PLPPR1, PNKD, PNMT, PNP, PNPLA7, PODXL, PODXL2, POGLUT3, POLE, POLQ, POLR1G, POU5F1, PPA1, PPAN-P2RY11, PPARG, PPM1N, PPP1R13L, PPP1R3G, PPP6R1, PPRC1, PRADC1, PRC1, PRDM16, PREP, PROC, PRODH2, PROM2, PRPH, PRR11, PRR36, PRR5L, PRTFDC1, PRXL2A, PSAT1, PSMC3IP, PSMG1, PSORS1C1, PSPH, PTCD3, PTPRH, PTPRN2, PTPRO, PTPRR, PTPRT, PTTG1, PTTG2, PXYLP1, RAB26, RAB3B, RAB3C, RAB9B, RACGAP1, RAD18, RAD51, RAD54L, RADX, RAG1, RAI14, RAMP1, RAP1GAP, RAP1GAP2, RAPH1, RARRES2, RASA4, RASIP1, RASSF5, RBL1, RBM11, RBP2, RBP4, RCC1, RCCD1, RDH10, RECQL4, REG1A, REG3G, REP15, RERG, RFC4, RFLNA, RFX6, RGL3, RGS11, RGS19, RGS2, RGS9, RHEBL1, RHOB, RIIAD1, RILP, RIMBP2, RIMKLA, RIN3, RIPK2, RLN1, RLN2, RNASE6, RND3, RNF144B, RORC, RPA4, RPRM, RPRML, RRAS, RRM2, RRP12, RTN1, RTN2, RUMY4, RUNDC3B, S100P, S1PR2, S1PR4, SAPCD2, SATB1, SBSPON, SCAMP5, SCG5, SCGB2A1, SCGN, SCHIP1, SCN3B, SCN8A, SCT, SEC24A, SELENOP, SEMA3D, SEMA6A, SERPINB8, SERPINB9, SERPINI1, SETD7, SGCE, SGO1, SH2D3C, SH3BGRL, SH3KBP1, SHC2, SHCBP1, SHROOM2, SI, SIRT4, SKA1, SKA2, SKA3, SKAP1, SLAIN1, SLC16A1, SLC16A2, SLC16A3, SLC17A9, SLC18A1, SLC19A3, SLC1A1, SLC22A15, SLC25A12, SLC25A34, SLC25A47, SLC26A7, SLC27A1, SLC27A2, SLC27A5, SLC28A3, SLC2A1, SLC2A14, SLC2A3, SLC2A5, SLC2A9, SLC30A10, SLC35D2, SLC35D3, SLC35F1, SLC35F2, SLC35G1, SLC36A4, SLC38A11, SLC38A3, SLC3A2, SLC44A2, SLC44A4, SLC51B, SLC5A6, SLC6A8, SLC6A9, SLC7A1, SLC7A2, SLC7A7, SLC7A8, SLC7A9, SLCO4A1, SLFN11, SLITRK6, SMAD9, SMARCA4, SMC4, SMG5, SMIM5, SMO, SMOC2, SMPDL3A, SMPX, SNAI1, SNAP47, SNPH, SNX10, SNX24, SOAT2, SOBP, SORD, SOWAHD, SP4, SPACA3, SPACA6, SPAG4, SPC25, SPEN, SPIB, SPON2, SPRED1, SPRR1A, SPRR2A, SPRR2D, SPRR2E, SPRR2F, SPRR3, SPTLC3, SRPX2, SRRM2, SRRM3, SRXN1, SSPN, SST, SSTR2, SSUH2, ST18, ST3GAL1, ST6GAL1, STEAP3, STIL, STING1, STRA6, STXBP5L, SULF2, SULT1C2, SULT2B1, SULT4A1, SVIL, SVOP, SYDE2, SYNE2, SYT17, TAC1, TACC3, TAGLN, TBC1D4, TBCEL, TBL1X, TBX1, TBX3, TCEA2, TCN1, TCTA, TEAD4, TEDC1, TEKT2, TEX101, TFF1, TFF3, TFRC, TG, TGFBI, TGM2, TICRR, TIMELESS, TIMP3, TINAG, TIPIN, TJP2, TK1, TKT, TLCD3A, TLDC2, TLR4, TM4SF1, TMC5, TMC7, TMED6, TMEM120A, TMEM132C, TMEM150C, TMEM158, TMEM17, TMEM170B, TMEM190, TMEM198, TMEM200A, TMEM200C, TMEM229A, TMEM236, TMEM25, TMEM255B, TMEM37, TMEM38B, TMEM61, TMEM92, TMPRSS6, TMT1A, TMX4, TNF, TNFAIP8, TNFRSF10C, TNFRSF11A, TNFRSF12A, TNFSF9, TNS4, TOLLIP, TOMM40, TOP2A, TPD52L1, TPM4, TPST1, TPX2, TRAK2, TRAP1, TREX1, TRIB3, TRIM31, TRIM36, TRIP13, TRMT9B, TROAP, TRPM3, TSPAN18, TSPAN2, TSPAN9, TSPO, TSPO2, TTC39B, TTF2, TUBA1C, TUBB2B, TXNDC5, TYRO3, UBE2T, UBQLN4, UBXN10, UCN3, UGT1A6, UGT1A8, UGT2B15, UHRF1, UNC5CL, UNC93A, UQCRB, URB2, UTP20, VAMP2, VAT1, VCL, VEGFA, VPS18, VRTN, VSNL1, VSTM2L, VWA5B2, VWDE, WDHD1, WDR33, WDR4, WFDC10A, WIPF1, WNT10A, WNT3, WNT4, WNT6, YBX3, ZAP70, ZCCHC24, ZDHHC14, ZIC4, ZNF318, ZNF367, ZNF503, ZNF512B, ZNF532, ZNF541, ZNF556, ZNF618, ZNF658, ZNF862, ZRANB3, ZSWIM5, ZWINT
Column: 13073_2021_926_MOESM3_ESM.xlsx-BoC209-Unnamed_37

Paper: PMC8283888 (part 5 of 14)
